Paper: PMC9845619
Source: Rummagene, which extracts columns of genes from supplementary tables. Genes are given as human symbols even where the study used another organism, and not in the table's order.

Column: Table_1.xlsx-Sheet1-human_gene_symbol
Caption: genes, we generated a list of 476 genes present in humans and mice (see **Supplementary Material**)  Click here for additional data file
Genes (473): ADH1C, ADH4, ADH5, ADH7, ADHFE1, ALDH16A1, ALDH18A1, ALDH1A1, ALDH1A2, ALDH1A3, ALDH1B1, ALDH1L1, ALDH1L2, ALDH2, ALDH3A1, ALDH3A2, ALDH3B1, ALDH3B2, ALDH4A1, ALDH5A1, ALDH6A1, ALDH7A1, ALDH8A1, ALDH9A1, ASPNAT, CYP11A1, CYP11B1, CYP11B2, CYP17A1, CYP19A1, CYP1A1, CYP1A2, CYP1B1, CYP20A1, CYP21A2, CYP24A1, CYP26A1, CYP26B1, CYP26C1, CYP27A1, CYP27B1, CYP2E1, CYP2F1, CYP2R1, CYP2S1, CYP2U1, CYP2W1, CYP39A1, CYP46A1, CYP4B1, CYP4F22, CYP4V2, CYP51A1, CYP7A1, CYP7B1, CYP8B1, FMO1, FMO2, FMO3, FMO4, FMO5, FMOD, GPX1, GPX2, GPX3, GPX4, GPX5, GPX6, GPX7, GPX8, GSTA1, GSTA2, GSTA3, GSTA4, GSTCD, GSTK1, GSTM1, GSTM2, GSTM3, GSTM4, GSTM5, GSTO1, GSTO2, GSTP1, GSTT1, GSTT2, GSTT4, GSTZ1, KMT2A, KMT2B, KMT2C, KMT2D, KMT2E, MAOA, MAOB, MGST1, MGST2, MGST3, MPO, NAA80, NAT1, NAT10, NAT14, NAT2, NAT8, NAT9, NATD1, NHERF1, NHERF2, SLC10A1, SLC10A2, SLC10A3, SLC10A4, SLC10A5, SLC10A6, SLC10A7, SLC11A1, SLC11A2, SLC12A2, SLC12A3, SLC12A4, SLC12A5, SLC12A6, SLC12A7, SLC12A8, SLC12A9, SLC13A1, SLC13A2, SLC13A3, SLC13A4, SLC13A5, SLC14A1, SLC14A2, SLC15A1, SLC15A2, SLC15A3, SLC15A4, SLC15A5, SLC16A1, SLC16A10, SLC16A11, SLC16A12, SLC16A13, SLC16A14, SLC16A2, SLC16A3, SLC16A4, SLC16A5, SLC16A6, SLC16A7, SLC16A8, SLC16A9, SLC17A1, SLC17A2, SLC17A3, SLC17A4, SLC17A5, SLC17A6, SLC17A7, SLC17A8, SLC17A9, SLC18A1, SLC18A2, SLC18A3, SLC18B1, SLC19A1, SLC19A2, SLC19A3, SLC1A1, SLC1A2, SLC1A3, SLC1A4, SLC1A5, SLC1A6, SLC1A7, SLC20A1, SLC20A2, SLC22A1, SLC22A12, SLC22A13, SLC22A14, SLC22A15, SLC22A17, SLC22A2, SLC22A23, SLC22A3, SLC22A4, SLC22A5, SLC22A6, SLC22A7, SLC22A8, SLC23A1, SLC23A2, SLC23A3, SLC24A1, SLC24A2, SLC24A3, SLC24A4, SLC24A5, SLC25A1, SLC25A10, SLC25A11, SLC25A12, SLC25A13, SLC25A14, SLC25A15, SLC25A16, SLC25A17, SLC25A18, SLC25A19, SLC25A20, SLC25A21, SLC25A22, SLC25A23, SLC25A24, SLC25A25, SLC25A26, SLC25A27, SLC25A28, SLC25A29, SLC25A3, SLC25A30, SLC25A31, SLC25A32, SLC25A33, SLC25A34, SLC25A35, SLC25A36, SLC25A37, SLC25A38, SLC25A39, SLC25A4, SLC25A40, SLC25A41, SLC25A42, SLC25A43, SLC25A44, SLC25A45, SLC25A46, SLC25A47, SLC25A48, SLC25A5, SLC25A51, SLC25A53, SLC26A1, SLC26A11, SLC26A2, SLC26A3, SLC26A4, SLC26A5, SLC26A6, SLC26A8, SLC26A9, SLC27A1, SLC27A2, SLC27A3, SLC27A4, SLC27A5, SLC27A6, SLC28A1, SLC28A2, SLC28A3, SLC29A1, SLC29A2, SLC29A3, SLC29A4, SLC2A1, SLC2A10, SLC2A12, SLC2A13, SLC2A2, SLC2A3, SLC2A4, SLC2A5, SLC2A6, SLC2A8, SLC2A9, SLC30A1, SLC30A10, SLC30A2, SLC30A3, SLC30A4, SLC30A5, SLC30A6, SLC30A7, SLC30A8, SLC30A9, SLC31A1, SLC31A2, SLC32A1, SLC33A1, SLC34A1, SLC34A2, SLC35A1, SLC35A2, SLC35A3, SLC35A4, SLC35A5, SLC35B1, SLC35B2, SLC35B3, SLC35B4, SLC35C1, SLC35D1, SLC35D2, SLC35D3, SLC35E1, SLC35E3, SLC35E4, SLC35F1, SLC35F2, SLC35F3, SLC35F5, SLC35F6, SLC35G1, SLC35G2, SLC35G3, SLC35H1, SLC36A1, SLC36A2, SLC36A3, SLC36A4, SLC37A1, SLC37A2, SLC37A3, SLC37A4, SLC38A1, SLC38A10, SLC38A11, SLC38A2, SLC38A3, SLC38A4, SLC38A5, SLC38A6, SLC38A7, SLC38A8, SLC38A9, SLC39A1, SLC39A10, SLC39A11, SLC39A12, SLC39A13, SLC39A14, SLC39A2, SLC39A3, SLC39A4, SLC39A5, SLC39A6, SLC39A7, SLC39A8, SLC39A9, SLC3A1, SLC3A2, SLC40A1, SLC41A1, SLC41A2, SLC41A3, SLC43A1, SLC43A2, SLC43A3, SLC44A1, SLC44A2, SLC44A3, SLC44A4, SLC44A5, SLC45A1, SLC45A2, SLC45A3, SLC45A4, SLC46A1, SLC46A2, SLC46A3, SLC47A1, SLC47A2, SLC48A1, SLC4A1, SLC4A10, SLC4A11, SLC4A1AP, SLC4A2, SLC4A3, SLC4A4, SLC4A5, SLC4A7, SLC4A8, SLC4A9, SLC50A1, SLC51A, SLC51B, SLC52A2, SLC52A3, SLC5A1, SLC5A10, SLC5A11, SLC5A12, SLC5A2, SLC5A3, SLC5A5, SLC5A6, SLC5A7, SLC5A8, SLC5A9, SLC67A1, SLC6A1, SLC6A12, SLC6A13, SLC6A14, SLC6A15, SLC6A16, SLC6A17, SLC6A18, SLC6A19, SLC6A2, SLC6A3, SLC6A4, SLC6A5, SLC6A6, SLC6A7, SLC6A8, SLC6A9, SLC7A1, SLC7A10, SLC7A11, SLC7A13, SLC7A14, SLC7A2, SLC7A3, SLC7A4, SLC7A5, SLC7A6, SLC7A6OS, SLC7A7, SLC7A8, SLC7A9, SLC8A1, SLC8A2, SLC8A3, SLC8B1, SLC9A1, SLC9A2, SLC9A3, SLC9A4, SLC9A5, SLC9A6, SLC9A7, SLC9A8, SLC9A9, SLC9B1, SLC9B2, SLCO1C1, SLCO2A1, SLCO2B1, SLCO3A1, SLCO4A1, SLCO4C1, SLCO5A1, SULT1A1, SULT1B1, SULT1C2, SULT1E1, SULT2A1, SULT2B1, SULT4A1, SULT6B1, TPO, UGT1A1, UGT1A10, UGT1A9, UGT2A1, UGT2A2, UGT2A3, UGT3A1, UGT3A2
